Paper: PMC3163504
Source: Rummagene, which extracts columns of genes from supplementary tables. Genes are given as human symbols even where the study used another organism, and not in the table's order.

Column: NIHMS313090-supplement-16.xls-TCGA_ovarian_prognostic_signatu-Unnamed_1
Caption: HGS-OvCa genes that are less commonly mutated. This yielded 477 and 211 matches respectively (**Table S2.4**)
Genes (177): AADAC ACOT13 ACTR5 ACVR2A ADA ADA2 AKT2 ALDH5A1 ANKRD46 ANXA4 APC ARL6IP5 ATP1A3 B4GALT5 BCL7C BLCAP BMPR2 BSCL2 BTN2A2 BTN3A1 CALB1 CAMK2G CASC3 CCNF CD27 CDC50B CDH16 CEMP1 CLEC11A CLK2 CLTCL1 COMMD4 CREB3 CSRP1 CTNNBL1 CUL4B CUTA CWC25 CXCL13 CXCL9 DAP DBF4B DCP2 DHX34 DHX35 DLGAP4 DMC1 DMPK DMWD DNAJC4 EDNRB EFNA1 ELMO2 EML2 ERBB2 ETV4 FAH FAM8A1 FBXL18 FJX1 FLOT1 GAD1 GAGE1 GALNT6 GEMIN7 GEMIN8 GJB1 GMEB2 GMPR GRB7 GRWD1 GSTZ1 GTF2F2 H2AC17 H2AC4 H2BC17 H3C6 H4C8 HHLA2 HIF3A HIGD1B HIRIP3 HLA-DMB HLA-DOA HLA-DOB HLCS HSPA1L HSPBAP1 HYAL2 ICOS ID4 IL2 IRF2BP1 ITPKC KCNG1 KPNA3 KRT13 KRT4 LEF1 LRRC31 LTBP1 MAPT MARK4 MAST4 MATN2 MBNL3 MED25 MGRN1 MRPS31 MTHFS MTRF1 MUC4 NAB1 NDUFC2 NEK3 NLK NOTCH4 NUFIP1 OR3A1 PABPC1 PAK4 PCK2 PDP1 PGAP3 PHF20 PHKG2 PHLDA3 PIGP PLXNA1 PNPLA4 PSMC4 PTPN1 RAB4B RBP1 RGS19 RNF44 RPL23 RTN3 SAMD4B SASH1 SH3TC2 SHMT2 SLC1A4 SLC25A30 SLC7A11 SMG5 SPAG5 SPRY2 STK16 STK4 STRN4 SUPT5H TBP TCF15 TCP11 TGIF2 TMX4 TNFSF11 TRIM13 TRIM27 TTC31 UBD USH1C UTP6 WARS1 WIPF2 WWOX XRCC4 YTHDC2 ZFP36 ZFR ZHX3 ZNF184 ZNF331 ZNF574 ZNF611 ZNF76

Column: NIHMS313090-supplement-14.txt--Mutations_with_COSMIC_Hits
Caption: RB1 deletion, whereas the Immunoreactive subtype showed an increased frequency of 3q26.2 (MECOM) amplification (**Table S6.2**)
Genes (190): ABCA3 ABCC8 ACCS ACVR1C ADGRB3 AMER1 ANG APC AR ARAP3 ARFGEF2 ARHGEF38 ARMCX3 ATP2A1 ATP8B1 BCL11A BMP15 BRAF BRCA1 BRCA2 BRF1 BRICD5 BRINP3 BTBD3 BTK CACNA1F CALCR CASP5 CASR CD274 CDAN1 CDC27 CDH1 CDK17 CELSR3 CFP CFTR CHD4 CHD8 CHRNA1 CNGA3 COL1A2 COL6A2 CREBBP CRLF1 CSN3 CYP11B1 DCC DDIT3 DMGDH DNMT3B DYNLT2B DYRK1B EDA EFEMP1 EFHC1 EGFR EPHA7 EPHB4 ERBB2 ETV3L F2 F8 FAM171B FBXO6 FBXW7 FCGBP FGD4 FLG2 FLT3 FOXG1 FURIN GGA3 GLI1 GLRA1 GLRA2 GNAS GNAT1 GPR132 GSK3A GSS GSTM5 HEXB HMBS HNF1A HTR3C IL4R IQSEC2 IRS4 JAK2 JAK3 KAT6B KCNA1 KCNJ1 KCNQ1 KDM3B KIRREL3 KIT KLF15 KLK10 KLKB1 KRAS KRTAP5-5 LHCGR LRP2 MAGEA1 MAPK9 MAST1 MEN1 MLH1 MMP3 MOCS3 MS4A2 MSH2 MTDH MTTP MUC15 MYO3A MYO3B MYO7A NECTIN4 NEK10 NF1 NIPBL NOTCH1 NR2F1 NR3C1 NRAS OCA2 OPTN OR2T34 OR5J2 PAH PBRM1 PCDH20 PI4K2A PIK3CA PIK3CG PIWIL3 PLA2G4A PLP1 PPP2R1A PRKCZ PRKG1 PROKR2 PRPH2 PTCH1 PTEN PTPRS RB1 RBM25 RNF25 ROR2 RTN1 RTP1 SCYL1 SEMA5B SETD2 SLC24A4 SLC2A2 SMARCB1 SNRPA SNX25 SNX8 SP100 SPAM1 SURF1 TDRD5 TECTA TG TLL1 TNFAIP3 TOR1AIP1 TP53 TP63 TPO TRIM58 TRPC6 TRPS1 TRPV4 TRPV5 TSHZ3 TTK TTN UGT3A2 UNG USH2A VDR WNT11 ZNF286A

Column: NIHMS313090-supplement-14.txt--Unnamed_38; NIHMS313090-supplement-14.txt--Unnamed_53
Caption: RB1 deletion, whereas the Immunoreactive subtype showed an increased frequency of 3q26.2 (MECOM) amplification (**Table S6.2**)
Genes (189): ABCA3 ABCC8 ACCS ACVR1C ADGRB3 AMER1 ANG APC AR ARAP3 ARFGEF2 ARMCX3 ATP2A1 ATP8B1 BCL11A BMP15 BRAF BRCA1 BRCA2 BRF1 BRICD5 BRINP3 BTBD3 BTK CACNA1F CALCR CASP5 CASR CD274 CDAN1 CDC27 CDH1 CDK17 CELSR3 CFP CFTR CHD4 CHD8 CHRNA1 CNGA3 COL1A2 COL6A2 CREBBP CRLF1 CSN3 CYP11B1 DCC DDIT3 DMGDH DNMT3B DYNLT2B DYRK1B EDA EFEMP1 EFHC1 EGFR EPHA7 EPHB4 ERBB2 ETV3L F2 F8 FAM171B FBXO6 FBXW7 FCGBP FGD4 FLG2 FLT3 FOXG1 FURIN GGA3 GLI1 GLRA1 GLRA2 GNAS GNAT1 GPR132 GSK3A GSS GSTM5 HEXB HMBS HNF1A HTR3C IL4R IQSEC2 IRS4 JAK2 JAK3 KAT6B KCNA1 KCNJ1 KCNQ1 KDM3B KIRREL3 KIT KLF15 KLK10 KLKB1 KRAS KRTAP5-5 LHCGR LRP2 MAGEA1 MAPK9 MAST1 MEN1 MLH1 MMP3 MOCS3 MS4A2 MSH2 MTDH MTTP MUC15 MYO3A MYO3B MYO7A NECTIN4 NEK10 NF1 NIPBL NOTCH1 NR2F1 NR3C1 NRAS OCA2 OPTN OR2T34 OR5J2 PAH PBRM1 PCDH20 PI4K2A PIK3CA PIK3CG PIWIL3 PLA2G4A PLP1 PPP2R1A PRKCZ PRKG1 PROKR2 PRPH2 PTCH1 PTEN PTPRS RB1 RBM25 RNF25 ROR2 RTN1 RTP1 SCYL1 SEMA5B SETD2 SLC24A4 SLC2A2 SMARCB1 SNRPA SNX25 SNX8 SP100 SPAM1 SURF1 TDRD5 TECTA TG TLL1 TNFAIP3 TOR1AIP1 TP53 TP63 TPO TRIM58 TRPC6 TRPS1 TRPV4 TRPV5 TSHZ3 TTK TTN UGT3A2 UNG USH2A VDR WNT11 ZNF286A

Column: NIHMS313090-supplement-15.xlsx-Table_S5_2-Unnamed_13
Caption: gains and 22 losses, all of which have been reported previously22 (Figure 1b and **Table S5.1**)
Genes (7): ABL1 AKT1 AKT3 CCNE1 CDK2 KRAS MECOM

Column: NIHMS313090-supplement-15.xlsx-Table_S5_3-Gene
Caption: gains and 22 losses, all of which have been reported previously22 (Figure 1b and **Table S5.1**)
Genes (22): AKT1 AKT3 CCNE1 CDK2 EPCAM ERBB2 ERBB3 HSP90AB1 IGF1R KRAS MAPK15 MECOM MSTN NOS3 POLB RHEB RICTOR RPTOR STAT1 STAT4 TERT VEGFA

Column: NIHMS313090-supplement-17.xlsx-Copy_nr-Gene_Target
Caption: Finally, inhibitors already exist for 22 genes in regions of recurrent amplification (Methods S5, **Table S5.3**)
Genes (109): ABCF2 AHCTF1 AKT1 ALG8 ANKRD11 ANKRD17 APBA3 ARL8B AURKAIP1 BCL2L1 BYSL CCNE1 CD47 CDKN2A CREBBP DCP1B DEPTOR DNM1L DNTTIP2 EDC4 EDF1 EGLN2 EI24 EIF2AK1 ERAL1 ERBB2 ERBB3 ERICH1 FAM120B FBXO42 FRS2 GON4L GPBP1 GPS1 GTPBP4 HPN ID4 IKBKB IRF2BP2 KEAP1 KRAS LRP1B LRP6 MAP2K3 MAP2K4 MCL1 MECOM METTL17 MIER2 MSH3 MTA3 MTMR3 MTX2 MYC MYCL NCBP2 NF1 NUMB NUP98 PAF1 PAX8 POLR3A PPP1CB PPP2R2A PPP2R2D PREP PRIM2 PRSS2 PTEN PWP1 RAB3GAP2 RB1 RIOK3 RTF1 RTN4IP1 SAP18 SC5D SCAF11 SEC24B SHANK3 SKP2 SLU7 SOX17 STK25 TACC3 TAF4B TERT TPD52L2 TRAPPC3 TRAPPC8 TXNL4A UBE2G2 UBE2M UBE3A USE1 USP25 USP48 UTP15 VPS33B WDR75 WWOX XPR1 YJU2B YTHDC2 ZMYND8 ZNF431 ZNF7 ZNF706 ZNG1A

Column: NIHMS313090-supplement-17.xlsx-Mutations-Lesion
Caption: Finally, inhibitors already exist for 22 genes in regions of recurrent amplification (Methods S5, **Table S5.3**)
Genes (10): BRCA1 BRCA2 CDK12 CSMD3 FAT3 GABRA6 GLI2 NF1 RB1 TP53

Column: nihms-313090.nxml--Gene
Caption: Two different algorithms (Methods S2) identified 9 genes (**Table 2**)  Significantly mutated genes in HGS-OvCaTP53BRCA1CSMD3NF1CDK12FAT3GABRA6BRCA2RB1
Genes (9): BRCA1 BRCA2 CDK12 CSMD3 FAT3 GABRA6 NF1 RB1 TP53
